Gene lists read by software from the paper's tables and supplementary files (Rummagene). Names were converted to human gene symbols, whatever the organism studied; row order is not kept.

Genes (5): CDKAL1, FADS1, GLIS3, IGF1, JAZF1
Column: v1.xml-Table_2-Meta-analysis

Paper: PMC3651757
